Source: Rummagene, which extracts columns of genes from supplementary tables. Genes are given as human symbols even where the study used another organism, and not in the table's order.

Genes (405): SLC8A2, CALB2, ATXN7L3B, RILP, CIC, GNPTAB, CHP1, AMIGO2, ST3GAL1, GAL, FZR1, FAM241B, THNSL1, ATF5, FZD3, TCP11L1, NXPH4, CACNA1G, PTPRR, ABITRAM, ACE, CPT1C, VCPKMT, CCDC136, SIRPA, ABCC8, DUSP4, ZNF329, COMMD3, SRP54, CEP170B, SRRM4, BCL11B, DHX40, CAPN5, CELF1, LIMK1, WDR25, ZNF248, CHP2, CORO2A, RCCD1, ZSCAN5A, DPF1, GSPT2, SSTR3, SYP, FLRT3, MARK2, CDK20, NALCN, SHD, HK1, ZNF324B, NDRG4, ACVR1B, SCRT1, ZNF530, NF1, DYRK1A, CPEB1, ZNF630, SACK1G, TMPRSS6, TP53BP1, PTMS, SHANK3, ELK3, ATP6V0C, CNTNAP2, CCNE1, PTGES3, CBX8, SEPTIN3, NHS, RNF113A, NETO2, ZNF777, M6PR, FAM168A, HNRNPL, BORCS5, DDX28, NYNRIN, FGF8, PIF1, SGSM2, MAGIX, CTXN2, TP53I11, NTRK3, CANT1, XRCC1, ZWINT, GSG1, CST6, NUDT11, PAK5, FBXL14, PLA2G15, TUBG1, ENTREP2, SPTLC1, TM9SF4, ZNF623, MPPE1, ANKRD34C, GNG13, MTCL1, RNFT2, ZSWIM9, FOXK2, PSMD7, C11orf68, HSPA14, PCNT, SCX, BICDL1, RBBP7, SOHLH2, KDM2B, PNMA8B, GABRA5, PTPA, SCN4B, MPP7, BRF2, PKD1, TUNAR, NUDT4, CCNA1, DDX21, GPX2, RNF157, SLC25A41, SFXN2, ZDHHC5, LIN7B, DUSP8, PNMA6A, PITPNM1, GNG7, PAK1, RRP7A, PBX3, SPRING1, PDZD8, NALF1, DNAL4, CYP46A1, KCNH3, CCDC47, GALNT18, GLS2, MYZAP, GRIA4, RAB12, RPUSD2, ZNF385C, MPND, JHY, DESI1, ATRX, MISP, DIRAS1, NANP, SHFL, PNMA6F, SPRN, SIAH3, ACSL4, PRR36, ATP6V0D1, ZNF821, FBXW5, ADARB1, LONP2, C17orf107, PSPC1, CSTPP1, YWHAZ, ADCYAP1, RPS6KA5, EPN1, SLC25A23, FBXL20, TMEM63C, COQ6, FLT3, MFSD11, MEAK7, SLC33A2, RNF26, TSPAN9, MRPL10, ASAH2B, LDOC1, OCRL, ASNS, MAP3K14, AFG3L2, SHH, KIF11, EXOSC2, KRAS, TAFA5, SLC39A4, UBR7, PI4KA, ZNF562, XKR7, ZNF263, CAMK1D, VAPA, TOM1L2, VWA8, PPFIA2, FBXW2, C2CD2L, NOVA2, TSHZ3, POLR1G, CKS2, PPP3CB, APLP2, ZMAT4, TOMM40, MTHFD1, PLEKHD1, DGKE, COPG2, SGSM1, AGTPBP1, AQP3, KCNN1, LY6H, PRDM4, AAGAB, AZIN1, LYNX1, NOTUM, ADAMTS10, ST8SIA5, REXO5, BTBD1, PGP, AFF2, TTC9C, KLF9, TMC2, FAABTP, GNB1L, SNAP29, OGDHL, MRTFB, PAK3, NECAB3, PLD3, DUOX2, ESCO1, ZNF48, WIF1, SORCS3, C10orf88, ATP23, PFKM, NPM3, PIK3R2, TDRP, FAM110A, C11orf87, CSNK1G2, RTL5, ZNF304, LOC122526780, WNT10B, CRTC1, PTDSS1, H4C16, HPS6, EIF5, ABTB3, ATP6V0A1, ZNF33A, CX3CL1, CDON, ELK1, C17orf75, MYBBP1A, SKIDA1, CFAP20, DPP6, LZTS3, TMEM62, NRGN, ZNF675, FAM163B, SLC7A8, NAPG, TIMM29, TBC1D24, MXRA7, RHBDL1, TRIM9, CAMKK2, NOPCHAP1, ARHGAP35, DDX3Y, SLC38A8, TMOD2, BEAN1, GOLGA7B, RASD2, ARL17A, PLK5, TNK1, NUDT15, CABP7, KCTD1, CIPC, ISLR2, SESN3, SBF1, YWHAB, CLSTN3, PLCB1, OPRK1, SF3B2, KNDC1, DCLRE1A, CYGB, CRYM, SGSH, EGLN2, LNX2, ARVCF, ASB6, SLC2A13, GSK3A, WNT5B, GPR173, SPATA2, ZNF584, TM9SF3, RORA, SLC25A16, ATF7IP2, TAMALIN, BUB1B, PEAK1, CFAP410, CMTM4, PPP1CA, SDCBP, FBXW9, BRSK2, ZNF512B, KCNB1, PLPPR1, CELF2, B4GALT6, THAP10, BAHD1, HMCN2, TEKT5, LSM12, ACYP1, USP5, TMEM179, BAIAP2, RALGAPA1, ADAD2, TTC8, LHX6, HSP90B1, AP5S1, RASSF7, NLK, ASMTL, LETM2, MARK4, TSPAN18, BABAM1, NEFM, ANKS1B, DEAF1, CCDC32, CLMP, FGF14, SPIDR, ELFN2, PPP1R37, RDH13, SCAF1, IDS, DLGAP4, GAL3ST3, PDHX, TCF25, SULT4A1, NAALAD2, TMEM121B, DCAF11, ZC2HC1A, PRPF40B
Column: elife-70779-fig8-data2.xlsx-Raw_enrichment_results-Unnamed_88
Caption: of the adjusted p-value of each term. See also Figure 8—source data 1 and **Figure 8—source data 2**  Enrichment results of the genes in the consensus module (colored ‘turquoise’)

Genes (395): TP53I11, DDX21, RBM18, PITPNM1, CACNA1C, RBFOX3, GSPT2, GABBR2, ADAMTS8, NEUROD2, ZNF707, PTGIS, SUGP2, TK1, ZBTB45, B9D2, CRTAC1, TPM1, C12orf75, RAB40B, ICAM5, FBXO27, C15orf61, ZNF25, LEO1, RBBP9, SLC8A3, KIFBP, CHORDC1, CCDC47, CEP76, LIN52, ZG16B, AHNAK2, RAB26, RAI2, PIN1, FNDC3A, DET1, CIC, ALDH1A2, PNMA6F, MNT, PCP4, RNPS1, PARN, RALGPS1, PDXP, FIBCD1, TOR1A, FAIM2, SLC7A1, KIFC2, GAREM1, DEAF1, IRS2, NGB, ATP6V0C, ZNF582, ZFP91, PRPF40B, RSPO4, NSDHL, SLC26A11, CTIF, NSMAF, ASB6, N4BP1, SERGEF, RHEBL1, SPINT2, RETREG3, SNAP29, AP3B2, CA7, CORO1C, UNC79, STT3A, PAK1, GAL3ST3, TMED3, RPUSD4, NEFL, GPR158, AGAP2, SHC3, PABPC1L2B, TMEM143, RAD51, CDH2, GNAL, MAPK8IP2, TM6SF1, TMEM245, USP2, ATRNL1, PLCB4, KCNC3, TDP1, ATP6V1H, RINL, MEGF8, USP10, GPR19, OPCML, PLXNA4, ASB8, DUSP8, PRNP, PPP5C, CSTF3, DAPK1, RAB6A, GGT7, AKAP1, EEF2K, PRDM11, PYCR3, TMPRSS6, RAC3, H4C16, GABRG3, PIK3R2, MFSD12, LRRC14, TRHDE, ZNF630, CMTM1, FARSA, LTBP4, LRRC37A3, SAFB, MAN1B1, SLC25A32, MED31, SLC2A14, CD99L2, LPIN2, IARS1, C19orf73, ANKEF1, BCAS4, PRC1, LMTK2, TVP23A, NOL6, GMPR2, UPF2, DIRAS2, CBX4, BEAN1, CLEC16A, HPS4, ZFAND5, HTR5A, SUCLA2, EML1, PGK1, CACNG3, WAC, EPS8L2, ATP6AP1, PRIM1, ASH2L, SKA3, PRH1, EXTL3, CYP2E1, SLC7A6, ASS1, ZNF132, CCNA1, DDRGK1, PSMD11, STK35, C14orf132, CAMK2G, RALBP1, LRRK2, RAB15, NOP56, TANGO2, PLEKHA2, PACSIN2, LY6E, FAM241B, AP2A1, ERICH1, KPTN, UBE2D1, PEX26, TXNRD1, DBNDD1, SMARCA4, TMEM106C, CIT, MPZL3, NIN, ABHD8, SPMIP1, MRPL42, GPR68, SREBF2, P3H3, AS3MT, CYP46A1, FJX1, ZBTB25, ANGPTL6, CALM3, PCBP3, SLC25A15, PGAP4, BBC3, KCNMB4, SRC, TXNDC16, FGF14, HRK, ZNF706, PSTK, ERCC2, RCOR2, CNTN5, CRB3, MAGEC3, MCM4, PDCD7, RNF112, WDR24, GID4, CBX7, RTF1, PLPPR3, SSTR1, DUT, TSGA10IP, ZFAT, WNT3, PTF1A, TRPM2, R3HDM2, HDAC5, RAB35, OSBPL8, RHOF, CRHR1, GSR, RNF215, USP47, RAB14, PPP1R12C, RHOT1, ALG12, TMEM223, CCNDBP1, EFNB2, TSPYL5, ANK1, TIMP2, THOP1, PPP1R3E, ABCG4, NMT2, MAPK6, LINGO3, COL13A1, CSTF2T, MXRA7, CLPTM1, PACS1, STS, PLCXD1, KLF16, NR4A1, DIRAS1, CARMIL2, REPS2, CA4, CDK17, TSHZ3, TUBB4A, TIGD7, BLOC1S3, HSPA8, MC1R, TTC39C, NAPG, SLC16A7, RNFT2, WDR5, IRF2BPL, SENP8, TRMT61A, MAP1A, PRMT8, PDPK1, PAK3, KCTD14, CYP1A1, PPRC1, TUBG2, SAMD10, KBTBD4, SP6, ZDHHC22, GLTPD2, LMBR1, DGKH, DACT3, DKK1, SYP, RPUSD2, ZNF587B, FSD1, C19orf12, TM7SF3, LONP2, MADD, JMJD6, FOSB, TESMIN, RRP7A, PARPBP, ALDOB, SLC6A15, LAMP5, ARHGAP20, REX1BD, STMN2, MEAK7, ZNF584, TUBGCP2, IRGQ, PHLPP2, EIF3A, GSS, SORCS1, GAL, SCRT1, EXOC6, TPSB2, AFG3L2, CCDC3, ZSCAN5B, CUL1, ANKRD27, ZNF749, PTGES3L, PTGES3, ENO2, CHRNA7, RHOXF1, EBP, GLG1, INSM2, RPA1, SLIT1, TSPYL2, BLTP3B, EIF4H, SARM1, XKR7, MBTPS1, ZNF746, CTSD, LRTM2, FBXL19, STXBP6, ZFP3, PVALEF, H2AJ, ENDOV, ZNF33B, SNAPC2, LINGO1, SLC39A4, SLC7A4, TAMALIN, SLC35G6, BEGAIN, C20orf203, KLHL13, CIAPIN1, GRAMD1B, KCNIP2, PNPLA3, CSNK2A2, MSANTD4, TOMM34, SLC30A4, DISP2, RTL10, RNF34, HS6ST2
Column: elife-70779-fig8-data2.xlsx-Raw_enrichment_results-Unnamed_89
Caption: of the adjusted p-value of each term. See also Figure 8—source data 1 and **Figure 8—source data 2**  Enrichment results of the genes in the consensus module (colored ‘turquoise’)

Genes (401): BTBD1, FAM171A1, SPTLC1, USP27X, ZNF549, MANSC1, PPM1H, B4GALT6, BMERB1, HYLS1, TDRD12, PSD, PHLDA2, C1GALT1C1, N4BP1, SV2B, POLR1G, RORA, CCDC86, IGHMBP2, C9orf40, CCDC184, CELF1, SCML2, GPC3, TBC1D25, CYP26A1, RUNDC1, ZNF574, TBCD, ATXN7L3B, TK1, ARHGDIA, ZNF33B, AP1G2, ZNF473, ZSWIM9, TIRAP, ZNF324B, DLGAP2, XPNPEP1, EGLN2, SHANK3, CCDC188, GAL, DNAAF9, MAPK6, RYR1, C17orf107, GNPTAB, USP20, STRN4, AFG3L2, SYNDIG1L, KIFC2, EPX, PRMT1, TMEM63C, H2AJ, KCNC2, TNPO3, CTXN2, PRR36, SCN3B, PAFAH1B3, HSPH1, BICDL1, TTLL1, SLC39A4, CANT1, LRRC4C, STXBP1, RHBDL3, RAB15, GGT7, EPS8L2, TESMIN, LRRC20, TFAM, CLSTN3, OPTN, KRT86, SERP2, ARHGEF7, GABRQ, SEC23A, PRDM12, LIG4, HSDL1, PGAP4, SYNGR1, UBE3B, EN2, SIK2, TMC2, TOR1A, CACNA1C, TUBG1, DCX, TMEM25, SNPH, MAP2K5, TIMP2, FBXO3, TEDC2, SYS1, ASIC2, ADNP, CBX8, FBXW8, GSS, APBA2, ABHD12B, SYCE1, GSKIP, NTS, ASB2, RTN4RL1, SEC61A2, EVL, CIPC, CDKN1B, GARIN5A, KIFBP, TRO, AP3M2, APAF1, SYT13, GARNL3, RAD51, PLPP7, APOOL, LZTS3, ITPKA, ZNF623, EDC4, TTC9, THNSL1, XKR4, EID3, GINS3, SLC16A8, ZSCAN1, CKS2, GSE1, JAG2, B3GNT4, RNF26, HOMER2, GNB3, AP3M1, MESP1, VAT1L, DUSP4, ZNF835, KRABD3, GUCY1A2, GTF2IRD1, RPRML, OTOGL, PNCK, PNMA8A, CBLN1, EIF2S3B, TUBA8, KHDRBS3, NOLC1, SNAP25, TCEA2, FASN, FKBP4, B9D2, CALY, TECPR1, GCHFR, DKK1, ENDOV, CLMP, THY1, CNNM1, NRSN2, CDH3, HK1, TSPYL2, HSP90B1, PPP1R37, POLR2C, LRRC37A, FRAT1, SACK1H, FLYWCH1, TLN2, VPS26B, GATD1, ZGLP1, FGF9, TMLHE, ZNF592, ZNF786, KLC2, SIRT4, ANKEF1, LY6H, CELF6, BMS1, GAD2, EXOC3L2, ECSIT, INHBE, CCDC7, WDR74, JMJD6, APPBP2, ASMTL, FTSJ1, RACGAP1, UBE2D1, SNN, NHS, NCALD, GSG1L, SYNGR4, ANKRD27, RIMS2, CILP, UBE3C, TMPRSS9, FOXD4, LIPG, GNAL, NTN4, EML1, GPR173, RERG, TMEM229B, SLC32A1, P4HA3, POLR2A, C17orf100, SEC14L4, TEX30, RAB3A, ARMC6, PPP1R16A, ARMH3, TUBGCP4, AZU1, GRIN1, SLC25A15, SLITRK4, EID2B, UNKL, ADAM9, ZNF222, DMWD, THOP1, GTPBP3, CTSD, ZSCAN5A, SPTY2D1, SLC23A2, GPR137C, DACT3, TMED8, SPAG4, BRMS1L, RNF20, DKK3, COL6A1, SHFL, MED21, DAB2IP, SLC35D4, KCNC3, AKAIN1, CFAP61, TUBA1B, PNMA2, KNSTRN, SAMM50, STAR, PANX1, RAP1GAP2, ZFP28, TRPC6, CASKIN1, PRIM1, SLC7A4, CDK20, CA8, AQP11, RABGAP1, WDR44, TNFRSF13C, TMUB2, MTDH, IDH3A, CACNG5, NPTX1, SF3B2, ZNF821, LPCAT4, NAB2, ZNF174, KPTN, DRG2, ZFP92, KDM2B, ELAVL1, NECAB3, FNDC3A, CCDC88C, SLC47A1, ZNF57, CRTC1, TIMM50, FAIM2, CENPP, KBTBD6, RRAD, TGM1, HSP90AA1, NOVA1, BAIAP2, VAPA, HEY1, FKBP11, IL11, PPIP5K1, PPHLN1, UBL3, PACSIN2, FRRS1L, CALR, MAPRE2, TMEM191C, PHLDB3, MN1, COL5A1, MOV10L1, HSD11B1L, MTMR4, DOC2B, THRSP, PPP1R13B, CSNK1G2, NUAK1, CDR2, PSMC1, OTUB1, PSMD12, SNTG1, ZNRF1, ZNF521, CHST15, FBXL16, MARCHF9, ICAM5, EXOC4, INA, NR4A3, TANGO2, PAK5, EIF1AD, COPS2, UBE2Z, SHROOM2, ZG16B, SEH1L, CCR10, MINAR1, USP10, OPCML, GCAT, NR4A1, CDADC1, TUBB3, YBX2, GFRA1, ELFN2, RMI2, UBXN8, PSMD3, PIP5K1C, CCNE1, CCND2, PTPRR, POLR3E, FAM180B, PRSS3, CMTM4, BBC3, STX1B, PABPC1L2A, SMPD3, ULK3, USP51, MPND, SLC37A1, GRK5, CA12
Column: elife-70779-fig8-data2.xlsx-Raw_enrichment_results-Unnamed_90
Caption: of the adjusted p-value of each term. See also Figure 8—source data 1 and **Figure 8—source data 2**  Enrichment results of the genes in the consensus module (colored ‘turquoise’)

Genes (400): TANGO6, UQCC1, KBTBD11, FKRP, SLC9A5, AFG3L2, ZNF416, USP2, SUGP2, MMP24OS, ASPG, SPOCK2, DDX25, EVL, RNF208, QPCTL, GLT8D2, GNB1L, TIPE1, OSBPL8, ARCN1, SH2D3C, GRAMD1B, PHLDA2, FDXACB1, L1CAM, ZNF425, MARK4, SAMD15, HNRNPL, GAREM1, RAI2, KPNA2, EXOSC2, KIF5A, AZIN1, PRR19, SCRT2, LRP12, BAG4, PGRMC1, CBX4, STRN3, TP53BP1, MESP2, ZNF484, SPIDR, TACR2, EFNB2, SHISAL1, USP20, CDYL2, ALKBH8, PDCD11, DNAAF9, ALPK3, JOSD1, DYRK1B, VPS26B, BCL2L10, FKBP4, HERC1, GRIA3, CARNMT1, PPP1R16B, HK1, NUDT14, COPB1, FERRY3, INO80C, CBX8, LONP1, B3GNT4, PKNOX1, RET, OPRL1, SMIM17, ANKEF1, IQSEC2, FRY, AFF2, SPRY3, SGSM2, ZNF562, OLFM1, NGB, ZNF575, CCDC106, GRINA, CSNK1D, KIAA0513, SEPTIN3, TPM1, PHF20, CA7, JPH4, VAT1, PRH1, RMC1, ANO1, ZFP90, KATNB1, TEX29, NEURL4, API5, GNPNAT1, STK35, KRT8, ZNF707, ABCC1, TMEM63C, OPRK1, SPIN3, CHRM1, KREMEN2, FBXO21, CDC25B, TRHDE, CEMIP, DENR, SENP3, SLC35C1, UNC119, RABGGTA, RPP25, MEIS3, BTBD6, FZR1, SSBP4, KRT86, ATP2A2, MAFG, MYO5B, ARHGEF7, RBP4, UBE2L3, PPM1E, DNAJB6, BIRC2, POMT1, SPMIP5, TAC3, ESCO1, ANKS1B, B9D2, EPB41L3, FDX2, GRIN3A, SNN, ISM1, RPGRIP1L, TRAF3, GPR107, HCCS, BEAN1, LAPTM4B, SLC16A2, ASIC1, UNC13A, FLYWCH1, TESMIN, SPIN1, FTCD, TDRD12, AKAP10, FOXH1, RAD23A, TRPC6, FAAP24, DEGS2, PCNT, FLRT1, STS, MLST8, FAM234B, ZNF69, MOCS3, GRIN2D, SKOR1, KCNC3, GALR3, ELOVL3, TFAM, BAIAP2, TRPC5, NOP56, KCTD1, GGT7, C1QTNF4, ADCY9, P2RX5, SDR16C5, ZNF324, ASGR1, MFSD11, CST6, ZNF574, CEND1, LRRC37A2, TJP3, NAPB, STRBP, HPRT1, ZNF556, GPR158, NRGN, SHROOM2, NT5DC3, HPS6, TTLL12, ST8SIA2, NUP88, TUBG2, ZNF74, USP51, THYN1, STX17, DMXL2, STXBP1, ITFG2, KBTBD4, INPP5F, HSPA14, ZSCAN2, EID2B, NAPA, UNC119B, HS3ST2, RRAD, UBE2D1, NUDT4, ATXN7L3, BTBD2, IGSF22, ALKBH5, IARS1, DDX24, ZNF77, CLCN7, DPY19L2, PTPRO, C2CD5, ESRP2, PGM2L1, KBTBD7, CAPRIN1, AREL1, ADAM32, TSPYL2, TGFBR3L, QTGAL, C16orf95, CBLN1, STRN4, AMDHD1, CALM1, TMEM184B, RACGAP1, ZNF544, PYCR3, CDS2, WNT10B, USP31, TBC1D24, FSCN2, LHX6, CDKL5, PEG3, NXPH4, KCNG1, MINDY3, SLC35B4, SHH, CDC123, DIRAS2, RAPGEFL1, STRIP2, TM6SF1, KCNC2, KPNA3, MASTL, TLK2, SBK1, RAB35, PSMD7, NPTX2, BAHD1, ZNF526, BMAL2, PNCK, ERICH6B, NRG1, ANKRD27, CASTOR2, FRAT2, ZFAND1, KANSL2, THOP1, AFG2B, SLC25A42, CUL2, CYTH2, ZNF503, PSMD12, ZNF470, PNMA3, RNF20, ENTREP2, ACTN1, MACROD2, CDIN1, MAP3K9, MCAT, ASPDH, USP5, PRICKLE1, BECN1, BORCS5, WDR13, WFDC2, VAT1L, TRIM9, VPS18, AP1B1, CDADC1, CNIH2, GNG13, RPAP1, TXNDC11, ICAM5, GARIN5A, SLC33A2, PANX2, CHRNA5, ARG2, RAD51D, ATP23, PTPN3, TBCEL, MED16, CLVS1, GATD1, PACS1, ARIH1, NPEPPS, THRSP, FAM117A, BLOC1S3, CDK8, SCARF2, KIRREL3, KBTBD6, KIFC2, NUAK1, C17orf75, SMNDC1, RIC8A, LYSMD2, UBE2R2, ZNF668, GSR, FAM135B, TRIP11, GEMIN4, TBC1D25, ZNF467, OAT, CHUK, TESC, PRPF19, SEPTIN5, CARS1, PRPH, GNAL, SPRN, GCHFR, SLC2A14, DBNDD1, SMARCA2, TRAPPC6B, MYPOP, CHM, ALG8, ZNF223, DPYSL2, BCL11B, HACD3, LIN7A, RHOV, ABTB3, PHYHIPL, NUDT10, MGAT3, SNAP25, PGS1, CEP76, SLC35E4, FBXL15, UBE2L5, PNMA8B
Column: elife-70779-fig8-data2.xlsx-Raw_enrichment_results-Unnamed_91
Caption: of the adjusted p-value of each term. See also Figure 8—source data 1 and **Figure 8—source data 2**  Enrichment results of the genes in the consensus module (colored ‘turquoise’)

Genes (393): RNF121, EARS2, TACC2, CCDC6, KPNA3, DEGS2, PKMYT1, UNC119B, ATP6V0E2, ATP1A3, EPN1, DHPS, INVS, INSC, SEH1L, BORCS8, PCSK2, UPF3B, PRPS2, TINCR, SPPL3, DIAPH2, RPUSD2, CDKN1B, UQCC1, KCNAB3, CWF19L1, GRIN2B, ZCCHC3, UBAP2, AP4S1, OSBP2, SLC35G1, NKX1-2, ARSG, LPIN2, ARHGAP28, MYOM2, LYSMD2, STT3A, CEP76, CLDN6, TDRD12, PPP4R4, NPAS1, GARIN5A, ALG8, KPTN, R3HDM2, PTER, PIF1, DDN, WARS1, PLEKHA5, DUSP5, EIF3L, SC5D, DHRS2, KLK7, ENTPD6, USP31, SH3KBP1, MROH1, TCF20, SHC3, DNAJC25, SEL1L, TANC2, U2AF1, DGKH, CNOT4, SNX16, KPNB1, LRRC36, PCNT, GNB5, ATP6V1C1, STMN4, TMEM143, ATP6V1H, DNAL4, ZBTB45, PIM2, PENK, CHGB, GDI1, TIMM50, TBC1D16, RDH11, AHSA1, ZNF549, KRT81, CHRDL2, LRRC55, CBX4, ZNF610, REX1BD, RASGRF1, MAMLD1, CKMT1B, CRIP2, SF3B2, MNT, BMP4, PDE2A, TOMM40, CES3, SMKR1, MAPK8IP2, SULT2B1, NRIP2, SYT1, PDE4A, TIMM22, NOVA2, WASF3, WNT10B, FTO, NOTUM, ZMAT4, IGHMBP2, TUBB4B, POP1, SUCLA2, ELAVL1, VPS18, SLC39A6, PPFIA2, BBS4, FAM241B, CACNA1H, TLNRD1, NLE1, ANGPTL6, GOLGA8H, DLEU7, PTGES3L, XIAP, BLTP3B, RTN3, KREMEN2, NAB2, EXOC3L2, PUS7L, ZFY, SCAMP5, FAM110A, MMP15, SIPA1L1, SLC30A4, WIPF2, HSPH1, HTR2C, CDYL2, ABCB9, FOXK2, NMRK1, WNK2, GSK3A, RNF24, THYN1, VPS33A, MAGEE1, FZR1, SLC25A41, GLCE, ELMOD1, SPATS2, GNB1L, MPP7, GAD2, ISM1, HSP90B1, NCS1, DUSP26, ADSL, PSMC4, DNASE1L1, DLGAP4, PIP4K2C, SPIN2B, KCNG1, PGS1, NECAB2, MANSC1, SLC35G6, ARMC6, HSPA12A, GPR107, SOHLH1, PDHX, TRIM73, RTL6, CTXN1, MIEF2, ITFG2, SULT1A2, PDHA1, SIRT3, CAMK1D, ARL4D, GSE1, CAMKK1, GPATCH1, RBM18, TXNDC11, TIMP2, SMC2, RBM12, KICS2, TOX3, RAD51AP1, KLHL42, MCM4, RTL8B, DMWD, SCN3B, PNPLA3, FOXH1, TMEM179, AP3D1, FOXJ2, USP35, KLHL22, PGP, RTN4RL2, LBHD2, ANAPC7, LRRC14, LGMN, TFAM, PPP1R16A, LRRC4B, TASP1, PLEKHD1, SLC16A7, CORO7, ZNF623, NRSN2, HSD17B12, CYP2E1, IER2, DOC2B, INSL3, MPPED1, CDK5R1, KSR2, NTN4, YIPF2, NSF, ITGA3, TMOD2, SLC7A6, SLC25A22, CENPP, COG1, RPAIN, TNK1, NOP56, SACK1H, MATK, YPEL1, KISS1R, STIM1, PI4KA, GPN3, ANO5, CHAC1, RASGEF1A, FAHD1, SNAP25, FAM222B, RRP12, CMTM4, MEGF8, STIP1, MBD1, FKRP, CARS1, NTRK3, CSNK1G1, GDPGP1, ARHGEF9, ACOT8, PTPRN2, C10orf95, KLC2, ARHGEF7, TJP3, NMT2, TTC39C, KBTBD7, ELOVL3, KCNK9, FBXO33, AFG3L2, NYNRIN, GPR68, ELK3, ACAD8, OSBPL8, FRMPD4, ARHGDIA, WDR88, CYTH2, CCNY, ATP6V0C, TMEM62, ZFPM2, ASIC1, MAFG, GLG1, POLR3B, UBXN8, GGH, TXNRD1, ATRN, GNG2, DDHD2, LMBR1, YPEL2, CDON, KCNC2, DRD2, RAPGEF1, CALM3, JPH3, TMEM132A, SPTLC1, PRDM4, THY1, MICU1, AAGAB, ADPRHL1, BTBD6, PDGFD, POLR3A, B4GAT1, SH2D3C, SOX1, CDH2, PSD, LYSMD4, RUNDC3A, PTPRT, KCNJ12, PRSS8, NEFH, ACYP1, NGB, SLC16A8, CRY2, NUDT11, KL, ARVCF, WNK3, SHROOM2, ZNF57, ZNF304, TACR2, RMC1, DENND1A, LOC102724594, PNMA6A, VLDLR, CYP46A1, MAPK8IP1, ST6GALNAC6, ATP9A, ERCC2, HYOU1, PHYHIPL, KRT18, ENO2, BCAT1, CEND1, ZIK1, FIBCD1, XRCC1, SMARCD1, TRIM37, ZC3H7A, ZNF398, CALHM1, NOS1, NPTXR, PTPRA, WDR13, TMEM130, TMEM121B, MEIS2, HAS3, GRIN3A
Column: elife-70779-fig8-data2.xlsx-Raw_enrichment_results-Unnamed_92
Caption: of the adjusted p-value of each term. See also Figure 8—source data 1 and **Figure 8—source data 2**  Enrichment results of the genes in the consensus module (colored ‘turquoise’)

Genes (396): CADM1, ZFP64, UBFD1, MARK4, POLR2E, MRPL10, GDPGP1, EPB41L1, GDPD1, CHAC1, ESRRB, IGLON5, PHYHIPL, SCRT2, ZNF484, IARS1, LEO1, MED6, FOXD4, FAAP24, ZSWIM9, FAM171A2, TRAPPC2, ZNF416, COL13A1, ZNF749, ST6GALNAC6, EIF5, CACNA1A, POLR2A, SPPL3, CSMD1, PPM1H, AP2A2, MTRFR, GRIK4, DDX3Y, H4C16, ECD, NRIP2, TMOD2, SIRAL2, GNPNAT1, IL17RA, CHGA, ZNF317, LRFN5, FBXO31, AKAP11, CRIP2, SRSF6, RSL1D1, KIF23, INTS6, MTPN, NAV3, CD99L2, HSDL1, CERS3, RTL8C, PTCHD1, CNIH2, ZC3H7A, POLR3F, G6PD, ZCCHC3, PIF1, FGD1, PDE1B, HCN4, FNDC3A, DDX10, ZNF546, TIMM29, FBXO22, NRGN, COASY, SLC33A2, PSMD13, USP12, SYCE1, NNAT, KCNJ4, RAB40B, B4GALT6, FAM120A, SCX, XPOT, TANGO6, LRP3, ZNRF1, RALYL, ZFTA, GBF1, UBAP1, PLPP7, LONP1, ZNF248, LETM2, ALOX12B, FRY, JPT1, CIC, CHAMP1, ARHGEF25, NPAS1, TVP23B, RSPO4, ITPKA, CKMT1A, RHNO1, ZNF77, TP53AIP1, NOS2, TSPAN19, C16orf95, GRINA, MRLN, USP35, SETX, SNTG1, ASIC2, XKR4, LHX2, SHANK3, SYT3, RCCD1, CCDC62, NSMF, PNCK, WAC, CCL3, MCU, HSD11B2, ZNF239, PTHLH, RPH3AL, SLC29A2, AP1S2, CTXN2, KLC2, EPB41L3, CDKN3, SH3KBP1, BMP2, GLB1L3, CTSA, CLDN6, ADAMTS10, TMED8, ADISSP, ZFR2, BPNT2, TPCN2, MAB21L1, SLC68A1, SMARCD1, JSRP1, CPEB1, FHOD3, CARMIL3, CCDC3, MSANTD4, FAM216A, MYADML2, SNAP29, TMEM255A, CMAS, RUSF1, NOTUM, SPRYD3, CDIP1, MOAP1, HMCN2, PIP5KL1, LIN7A, VWA8, DHRS13, FAM171A1, RRM1, UBE2H, PLEKHA1, POU6F1, ARHGEF17, ICAM5, SLC25A22, CELF4, FANCF, RPUSD4, RBM12, PISD, RNPS1, SYNGR4, NF2, HAPLN4, RAB12, ABRAXAS2, OTUD5, CCNDBP1, SPRED1, EGR2, RNASEH2B, KCNK4, ZNF574, TEDC1, RRP7A, TANGO2, MAPK1, NCAPG2, TM7SF3, PPP5C, MYO5A, SLC25A23, GNG10, SEH1L, POLR1G, MAFG, FBXL15, ATP2A3, SLC43A2, BICDL2, NXPH4, RBP5, ACAD8, KCNV2, NKX6-3, JOSD1, PDPK1, GRIA4, BORCS5, FUT1, ISM1, RFC5, CDKN2D, FAM241B, C12orf75, TUNAR, FAM234B, CENPN, CLP1, SPATA7, XRRA1, VWCE, CEP170B, DUSP3, CORO1C, ACTR6, SORL1, LENG9, PDK2, PNMA8B, STXBP6, PTPRA, M6PR, CHODL, CLPTM1, TPSB2, MRTFA, PKMYT1, EXOSC1, PDCD7, FBXW9, TLL2, LRRC61, PITPNM3, FANCM, ZNF74, MFSD12, RUNDC1, DGKZ, RRP1B, TMEFF1, GLT8D2, CD82, RSPO2, ANKRD26, ZNF707, DACT3, PRNP, KCNH3, SMURF1, NRG1, IRGQ, TENM4, COG1, SGSH, RTN4RL2, PEX26, POM121C, TRIM35, PGK1, NRXN3, MEIOB, WDR25, C12orf43, PIP4K2C, RAB3A, ANKRD29, IFFO1, NIPSNAP3B, AURKA, NCS1, F7, CA7, PARVB, ACE, EARS2, RAP1GAP2, MACROD2, ZNF777, MAP3K10, MAGED4B, EML1, SCG5, NEURL1, DCC, PDE2A, AMER1, UBE3C, OSBPL8, RIMS2, NIPAL2, EIF3C, RC3H2, UNC5D, DCAF4, CABYR, C15orf61, HYLS1, FJX1, RMC1, OSTF1, CDK17, NUTM2B, VPS11, NCR3LG1, PHF20, DET1, RALGAPA1, KLHDC4, CKS2, SLC9A5, IL13RA2, RBM20, ACTN1, PSMC4, PPTC7, NRSN2, CHTF8, ZNF530, CNFN, ASPDH, BBC3, ZXDB, TPX2, LMTK3, TAOK3, CRTC1, SMC2, WNT3, PDZD8, C1QL3, GNRH2, SMARCA1, GNAO1, AMDHD1, TEX29, NPIPA7, STIM1, TMEM117, PI4KA, ZSCAN5B, SULT4A1, KCNT1, RHEBL1, SLC35A2, DHX40, CSTF2, SLC25A42, TMED3, CBX7, CBX8, PRDM4, ATCAY, MAPK8IP1, TRAPPC9, ZNF774, NIP7, RAC3, BHLHE22, CSNK2A2, NUDT21, GCHFR, PTGES2, SEMA4G, MSL3
Column: elife-70779-fig8-data2.xlsx-Raw_enrichment_results-Unnamed_93
Caption: of the adjusted p-value of each term. See also Figure 8—source data 1 and **Figure 8—source data 2**  Enrichment results of the genes in the consensus module (colored ‘turquoise’)

Genes (395): TAF4B, ZNF213, RPUSD4, CBX6, PLPPR1, ZNF780B, ASB7, METTL15, ABCA3, SLC1A1, CALM1, SLC4A8, PELI3, CSTF1, NUTM2E, TUBB4A, TEDC1, TXNRD1, ZNF317, ALKBH8, GNS, FXYD6, ZNF562, CENPP, DIRAS2, NIPA2, KAZALD1, NARS2, STRN4, PNPLA5, PJA1, ANKRD29, UGCG, MUC6, MDGA2, SAMD14, TTC9B, OGFOD1, MESP1, MINDY3, ALOXE3, AP2A2, MEIS3, MAP7D2, TIGD7, SYNGR1, SCRT1, ZNF774, ZNF746, ATRN, DUT, DNM1, PNMA8A, CCDC6, ST8SIA3, BBIP1, PNPLA7, PDK3, ZG16B, C20orf202, SLC24A3, ATP6V0D1, ZNF248, FASN, NELL2, SACK1H, IGFBP6, OPRK1, KCNJ11, GGNBP2, RTF1, KPNA3, TSLIG3B, LIN7A, ZNF575, FOXJ2, MTFMT, CHAC1, LRP12, BCL2L10, ZNF551, ZNF521, SMARCA4, ZIK1, CELF4, DCLK1, PPTC7, PDCD7, GALT, SENP3, KITLG, KCNAB3, SLC68A1, MAP3K9, SMARCA2, PKNOX2, CYP7B1, PRR14L, KRABD5, TAL2, LIG3, PRRG3, ARHGAP32, ADAMTS5, PRC1, FBXO34, KIAA0753, MAP3K10, RACGAP1, USP51, MPP3, KCNS2, TM9SF3, TLE5, VSTM2L, NPIPA9, ANO1, WSB2, ADAM12, SLC26A11, RALBP1, ADAM9, WNK2, MEGF8, PDE4C, GSKIP, COCH, DCAF11, PIP4P1, FAM168A, ZNF416, MACROD2, FAM110A, ADAD2, AP1S2, HMCN2, YIPF2, PKD1, NPAS4, PDXK, ATP7B, ZNF169, CYP24A1, DCUN1D2, SHANK1, KLHL42, PGRMC1, MAP2K5, DNAL4, CDT1, RDH13, UBE3B, QPCTL, AMFR, GPI, EPB41L1, SSTR1, HACD1, DLGAP4, PIP5KL1, WDR76, DGKZ, UTP4, BFSP1, C10orf88, TPBGL, DACT3, DAGLA, TBCD, GLB1L3, TM6SF1, NIPSNAP3B, CD276, LRRC56, CACNG3, FBXO31, WASHC2C, PAFAH1B3, ARHGEF25, C19orf12, ZFYVE1, GTSE1, ASMTL, SCAI, TRIB3, C1GALT1C1, ADAT1, OTUD5, TJP3, SAMD15, CLDN6, APBB1, SEZ6, TMEM74, LYPD5, RIT2, ZC3HC1, LINGO1, GAREM1, GNPTAB, RNF24, ZBTB7A, TUBA8, ST8SIA1, RERG, DNAJC9, ARHGAP20, GRIN2B, TP53RK, ENDOV, TRMT61A, DRG1, SLC12A6, MEIOC, IRF2BPL, TLE6, XPNPEP2, YPEL4, TIMM8A, PPP1R1A, MRPS16, RFK, FAM110B, TSPAN9, CNFN, UBE2I, PSD, SOX1, TMX4, GSPT1, BMP4, UBFD1, CHRM2, RHNO1, NRSN2, RASL11A, CUX2, BRF2, DNAJB6, TMPRSS9, ME3, SERPIND1, FAM156A, B4GAT1, CBX4, RRM1, NLK, DGKH, AIFM2, SLC25A25, INTS6, LZTS3, CCDC91, TERF2, TFE3, RHBDD2, RSL1D1, GINS3, SCARF2, CARM1, STRBP, CAMKK2, ZFP28, UBE2G1, TMEM143, CA4, BCR, ZDHHC5, SYT1, TNPO2, RIC8A, POU6F1, DHDH, SACK1G, CAMSAP1, ZSCAN29, SLC23A2, MMS19, KICS2, ELK3, CSTPP1, RCCD1, HAS1, WSCD2, TUBA1B, SHISAL1, MGRN1, SLC25A41, MCPH1, ESYT2, PLEKHD1, GPR19, MINAR1, SRPRA, RILP, SMIM10L2A, STN1, DKC1, PCDH19, ASS1, FADS6, TSPAN18, SBNO1, MOAP1, DNAAF2, JPH3, VPS53, DEGS2, TSC1, RPRML, CBARP, YPEL2, PCSK2, PACSIN2, CA13, LRRC4C, MPP1, MASTL, TBCEL, JAG2, SFXN2, NECAB2, OPTN, BEGAIN, POMT1, TM9SF4, SUDS3, RETREG3, ARHGEF9, HINFP, OR13A1, FLRT2, ANK1, UBASH3B, MROH1, PDZD4, RNMT, ERCC2, FRMPD4, L3MBTL1, AMIGO2, P3H3, ST13, COL13A1, R3HDM2, SYAP1, ESRRA, BOLA2, ARPP19, ZNF181, MAPK6, APAF1, NUAK1, ZNF134, GABARAPL1, ZNF25, NRBF2, ZNF74, DBP, LTK, HAS3, NOTUM, P2RX5, BORCS8, B3GAT1, KL, TSNARE1, PTK2B, RCOR2, SCAF1, PNPO, ARHGEF17, ENOX1, NBR1, RRAD, CILP, P2RX6, CTCF, LRP3, PPP1R37, PTCD1, GNAZ, LRRC14, DUSP26, RAC3, CACUL1, LRRC49, GGA3, KBTBD3, PPFIA2, KCNH6, FDX2, SDR16C5, UBR7, PRKACA
Column: elife-70779-fig8-data2.xlsx-Raw_enrichment_results-Unnamed_94
Caption: of the adjusted p-value of each term. See also Figure 8—source data 1 and **Figure 8—source data 2**  Enrichment results of the genes in the consensus module (colored ‘turquoise’)

Genes (393): ZIK1, DGKI, SLC2A6, VRK1, DPP3, TIMM29, YWHAZ, PRR15L, ASIC1, NLE1, IQSEC3, NALF2, LRRC20, ASH2L, SC5D, FLT3, GLA, PTHLH, GRINA, RAB39B, MCHR1, ADRA1D, UNC79, NUDCD1, LMNTD2, RAD23B, ZFP91, VPS33B, SLC38A1, TMEM191C, QTGAL, FARSA, WASHC2C, GPI, GIT1, PLD3, ZFPM2, POLR3B, PNPLA3, PTGES2, MAZ, ATOH7, AHSA1, ADGRL1, OR7D2, GAS6, LDAF1, DNAAF9, SLC8A2, CACNB2, NAPG, SYT4, DUSP8, LOC122526780, TMEM272, PRPS2, FBXL15, TMEM191B, VLDLR, UNC45A, HECTD4, CYP3A5, PRR36, SPNS2, PTPRN2, TSPAN9, DDX25, SLC4A8, TMTC1, BAIAP3, DDX55, CDK17, POLR1G, SLC29A2, UBQLN2, FOXRED1, CHST15, RBBP7, TDRP, ALDH1A2, GRB2, ZFR2, PCSK2, TBC1D30, GRM5, CELF5, CDH2, NEDD4L, PPP2R1A, CORO1C, ATP2A2, ADAM32, ADORA2A, DLEU7, HSPA5, GRIPAP1, OR1F1, KLHDC10, CA11, SLC35F2, DHX40, MEX3B, SPTLC1, EID3, ENOX1, ZNF267, PRMT1, UBR7, SETX, UBXN2B, MUC6, SBK1, WDR45, SNPH, SRPRA, MEAK7, CCDC47, SLK, PTER, LHB, STK26, ESYT1, TMEM97, CARMIL2, PRDM10, ARHGEF17, AARS1, RPA1, NECAP1, SLC39A4, ZNF365, POR, ARK2N, SLC25A23, XRCC1, YIPF2, CDS2, LDOC1, NUDT4, ACTR6, KPNB1, UNC5D, HUNK, DHRS11, ADISSP, INSM1, KLHDC2, CHTF8, IPO4, EIF4ENIF1, SHISA9, PPP3CB, NBEA, CHRM4, CHD3, EIF3A, ZSCAN1, MYO5A, TAF4B, ACTR1A, L3MBTL1, PLCB1, ADGRB1, GEMIN4, ZNF551, MANSC1, DUS1L, CERK, MCMDC2, INSYN2A, INSYN1, EIF1AX, PRR19, ITPKA, KLHDC4, NPAS4, ZNF530, ALG11, TXNRD1, AGAP4, GOLGA2, B4GALNT1, DIRAS1, PPFIA2, AMER1, WWP1, ZNF653, ZNF25, FLYWCH1, GABRQ, PHLDB3, TOX2, SNAP29, TMLHE, BCL2L10, SKOR1, PLPP6, CCDC25, CBFA2T3, HAPLN4, ATP6V1H, SPATA7, HACD3, STRN4, RIOX1, SIRT3, ZNF780A, SYAP1, ADAM11, SHROOM2, KCTD2, SIK2, FEN1, ANKRD24, LANCL3, LSM12, GLB1L2, USP5, TTLL12, MESP2, ZNF223, SCX, SORD, DMWD, ZSCAN29, FANCM, SSBP4, SRXN1, DOK5, MPP7, ARL2BP, ACVR1B, ZMYND19, KLK5, SLIT1, CAMKK1, H4C16, CLP1, ZDHHC24, VAMP2, SLC25A25, CCNF, TRIB3, GPR173, GCH1, LPCAT4, DNAJB5, ANGPTL6, TUBGCP4, USP7, XYLT2, KLK10, STEEP1, PRPH, TERF2, INHBE, ZNF484, TMEM106C, SOHLH2, ERCC6L2, KIF3B, PDCD2L, HSPA14, PRMT8, RPS6KA4, GRIA3, VAPA, IFT38, TUBGCP5, SGSH, DMKN, BTRC, KRABD3, IDH3A, PPP1R12C, FSIP1, CCNE1, EFNA2, KCNA4, SRRM4, ASXL3, TMEM250, MFSD12, BAAT, L1CAM, RAC3, ZNF174, SULF2, CASKIN1, ST8SIA2, C2CD5, DLK1, ZNF519, MGAT3, TUBG1, NTN4, KLHL35, LRRC36, WAC, AASDHPPT, KCNH2, TM6SF2, BLCAP, TTC9, KCTD4, TTI1, HES7, ASS1, DENND1A, ZNF33A, RAB22A, TAOK3, PRDM12, SYNGR4, RMC1, DLGAP4, RGS6, MYG1, SFTPD, ABCG4, HPX, F7, PRAG1, EDC4, PI4K2A, RBBP9, RPTOR, MPND, PNMA8B, TTC7B, POLR3F, TM2D3, FLRT1, SUSD1, EXOC3L2, METTL2A, VAT1L, SHOC2, NDRG4, NIPA2, API5, SRP54, CSNK1D, WARS1, RAB6A, PI4KA, RPAP1, CCDC92, NUP50, ZNF470, BCR, MADD, FHIP1B, FOXD4, RNF34, ZNF592, NPTX1, ENDOV, NUDT14, NPIPA2, ABITRAM, THAP10, AS3MT, ABCC8, PENK, BAG5, RANGAP1, RSPO4, XPOT, ARHGAP35, FAM120A, CBX7, TP53I11, GCNT1, NUDT21, DMXL2, CILP, ARMH4, HSPA8, SUPT16H, B9D1, CUX2, CHP2, SCARF2, PTPRO, AP3M2, SCN4B, NGB, SLC38A8, GATD3, YWHAH, TENM4, MPP3
Column: elife-70779-fig8-data2.xlsx-Raw_enrichment_results-Unnamed_95
Caption: of the adjusted p-value of each term. See also Figure 8—source data 1 and **Figure 8—source data 2**  Enrichment results of the genes in the consensus module (colored ‘turquoise’)

Genes (389): B4GALT6, AMBRA1, TOX2, ARHGDIG, ARCN1, CCDC86, GRK3, LYSMD4, NDRG3, UTP4, PDCD2L, ZNF575, EXOSC2, CDON, ZNF285, SLC2A14, CIAPIN1, AP2A1, KRTAP5-1, FKRP, SMARCA2, CDC25B, KCNV2, ARFIP2, REPS2, ICAM5, TTC39C, CFAP410, UNKL, ZNF367, MARK4, GDPGP1, ZNF134, ELL, TMEM120A, GPRIN2, GSTO2, AR, NRXN2, GRP, ANXA11, EGR2, MED31, NLRC3, CDKL1, ZNF778, HAPSTR1, DLG3, PPME1, CCNA1, TFE3, RGS6, MAP2K1, MAP1A, RBBP7, BRSK2, LRFN3, OTUB2, PISD, GALR2, VCPKMT, ADRA2A, DPCD, ZDHHC24, NCAPG2, SPIDR, NDN, MAPKAP1, SEH1L, BEX5, MBTPS1, DUS1L, PPP5C, RNF41, CAPRIN2, XKR4, TSHZ3, AMER1, DCLK1, WARS1, PNPLA5, PPP6R1, BORCS5, EEF2K, XRCC1, SEC23B, CRB3, SDCBP, DTX1, PRKCB, DPP3, NOPCHAP1, THOP1, CDYL2, SLC25A16, WIF1, DNAJA4, WBP11, RANGRF, ATP7B, ARK2C, MFHAS1, ALG12, KPTN, SERP2, ZNF671, ACBD4, PLK5, RNASEH2B, MIS18A, INSM1, C10orf95, HSD17B12, PARN, TIMM29, CALM3, FDXACB1, ATP2A3, PIP4K2C, PMEPA1, B9D2, TMEM74B, TSC1, WAC, PRDM12, NNAT, M6PR, PARP11, CPA4, FZR1, SPRED1, SLC7A1, ZNF33A, ACTR5, APAF1, SLX4, FXYD7, RCCD1, HSP90AA1, PPTC7, LCTL, MSL3, RTL6, TRMT6, TEDC2, PPP1R13B, ZNF749, PTGES2, KCNJ14, QPCTL, SLC24A3, STIP1, FRAT1, GDAP1L1, KREMEN2, RMC1, BPNT2, AARS1, AVPI1, DCAF12L2, SLC27A4, DDX10, ARL2BP, FOXK2, AFG3L2, SEC16A, TSPYL2, ZNF559-ZNF177, PRNP, NPTX1, SNAP29, DESI1, PGAP4, RAD23A, MYBBP1A, MOCOS, PI4KA, ZNF329, RTL1, LTBP4, AMDHD1, AP4M1, DHRS11, CMTM4, NAPB, KCNC1, DNMT3B, DCAF4, LHX2, GNB5, ADAMTS8, ZNF263, SEPTIN5, CACNG8, DNM1, INSM2, DACT1, B3GAT1, ERICH1, BBC3, NAALAD2, TUBGCP4, VAC14, SEPTIN6, HSD11B2, LRRC37A3, GNPTAB, TUBB8, AFF2, ZNF706, AMN1, UBE3B, ZNF441, CCKBR, CCNP, ACVR1B, TMEM245, ABITRAM, RHOF, NAPA, FBXO16, MDGA2, GRK5, SV2B, TMED8, WDHD1, TUBG2, RSPO2, ALKBH1, GABRB3, TP53TG3D, FOXRED1, SPRY3, UNC79, ZDHHC5, AKAP10, VPS39, KDM2B, C19orf12, BAIAP2, AKAP8, NTRK3, HS6ST2, ARK2N, HES7, RIC8B, NFE2L1, ZNF649, KLHL1, ERC1, ZNF169, BRF2, RNF157, COL2A1, MROH1, CNNM2, SPOCK2, SLC6A15, EPN3, ATG9B, ARC, STAR, CCNY, CALCOCO1, ANKRD42, ADISSP, CYP27B1, ESRP2, EBF3, CAMK2G, ZNF467, PARP6, FAM180B, CLMP, PIP5K1C, HECTD4, SIRPA, KIAA1549, SPATS2, YJEFN3, FAM120A, MAP6, CORO6, INCENP, SMARCA4, SYP, SEZ6L2, P2RX6, GRIP1, IARS1, KITLG, VAPB, STOML1, EPB41L3, DUOX2, PRUNE2, RSPO4, LTK, TSPAN7, CMAS, CLTC, ZDHHC21, THAP11, CALM1, NONO, ARMCX1, RNF26, SUCLA2, PRDM11, TAMALIN, MPND, MLST8, ADAMTS10, PDXDC1, VCP, GUCY1A2, GPR176, PARD6A, LETMD1, VMA12, RPTOR, XKR9, CDK17, SIRAL2, OSGIN2, MPP2, CNKSR2, SCRT2, LYSMD2, PNMA3, BICDL1, NPAS4, PSMD13, ZNF33B, SGSM1, BTBD6, CPEB1, GDI1, CA12, SLC25A17, PAK5, SORL1, CDT1, RPS6KA5, INIP, SEMA6B, IGLON5, RAB2B, RTN4RL1, AMIGO2, KIAA0513, BCAT1, DGCR6, OAT, ACOT4, RASSF7, RASD2, FAM168A, PVR, KIFC2, PTGIS, MRM1, TIRAP, MPPED2, NMRK2, C12orf75, SCRT1, COMMD3, FASN, C1QL3, ZMAT4, HACD3, MYZAP, SYNGR1, SLC26A11, WDR25, CHAMP1, GMPR2, NMT2, TLK2, YPEL1, HDAC5, CSMD3, ADAMTSL2, CRK, EIF3C, CTSF, CDH2, LIN7B
Column: elife-70779-fig8-data2.xlsx-Raw_enrichment_results-Unnamed_96
Caption: of the adjusted p-value of each term. See also Figure 8—source data 1 and **Figure 8—source data 2**  Enrichment results of the genes in the consensus module (colored ‘turquoise’)

Paper: PMC9005191 (part 11 of 167)
